Paper: PMC7550587
Source: Rummagene, which extracts columns of genes from supplementary tables. Genes are given as human symbols even where the study used another organism, and not in the table's order.

Column: 41597_2020_Article_642.nxml--Gene
Caption: between our eQTL meta-analysis and the Psychiatric Genomics Consortium (PGC) v2 schizophrenia GWAS summary statistics**3**  Top colocalized genes as inferred between meta-analysis eQTL and the PGC2 schizophrenia GWASChrREREPTPRUFOXN2C3orf49THOC7TBC1D19CLCN3PPP1R18LINC00222FAM85BENDOGRP11-677M14.2FURINCNOT1ELAC2ZNF823PTK6
Genes (14): C3orf49 CLCN3 CNOT1 ELAC2 ENDOG FOXN2 FURIN PPP1R18 PTK6 PTPRU RERE TBC1D19 THOC7 ZNF823

Column: 41597_2020_642_MOESM4_ESM.xlsx-Supplementary_Table_3-Supplementary_Table_3_Full_colocalizations_of_meta-analysis_eQTL_and_the_PGC2_schizophrenia_GWAS_PP_H4_0_25; 41597_2020_642_MOESM4_ESM.xlsx-Supplementary_Table_3-Unnamed_1
Caption: other brain regions. Indeed, epigenomic analyses show substantial differences between cerebellar and cerebral cortical regions**4**  Supplementary Table 3
Genes (51): ATG13 C2CD3 C3orf49 CLCN3 CNOT1 CNPPD1 CTCF CTPS1 DDB1 DDR1 DIRAS1 DISP3 ELAC2 ENDOG FLOT1 FOXN2 FTCDNL1 FURIN GATAD2A GPANK1 GRID1 HLA-C INO80E KCNQ5 KIFBP MDK MICU2 MYCL NAT8 NTAN1 PDCD10 PDXDC1 PPP1R18 PTK6 PTPA PTPRU RERE RGS6 RPS17 SERPINI1 SF3B1 SNAP91 STK4 TBC1D19 THOC7 TMED4 TMEM219 VARS2 ZDHHC5 ZNF804A ZNF823
